Paper: PMC5264603
Source: Rummagene, which extracts columns of genes from supplementary tables. Genes are given as human symbols even where the study used another organism, and not in the table's order.

Column: srep41268.nxml--Contained_genes
Caption: CNVs that are candidates for genes previously associated with cardiovascular and metabolic disease susceptibility (**Table 1**)  DNA copy number changes in arteries of patients with coronary artery disease and metabolic comorbidityGBP3AMY2BCFHR3,CDHR1MALL, NPHP1, NCRNA00116LOC105373979 LOC728323SFMBT1EXOC4, LRGUKLINGO2PCDH15CTNNA3ERLIN1UNG, ACACBPDXDC1PDPRMTRNR2L1, FAM27L, FLJ36000GSTT1, LOC391322
Genes (11): ERLIN1, GBP3, PDXDC1, PDPR, CTNNA3, EXOC4, SFMBT1, PCDH15, AMY2B, LINGO2, GSTT1
